Paper: PMC5574163
Source: Rummagene, which extracts columns of genes from supplementary tables. Genes are given as human symbols even where the study used another organism, and not in the table's order.

Column: v1.xml-Table_1-Gene
Genes (10): DUSP5 TGFBR2 ITGB1 TRAF6 ARAF DAXX MAPK14 GAPDH IL6ST HMGN1

Column: v1.xml-Table_3-Gene_symbol
Genes (30): PLA2G4A ATF2 MEF2D DAXX JAK3 MAP4K4 ARAF EIF4EBP1 TRAF6 DUSP1 SFN IL6R TAB1 BCL2 TGFB2 TGFBR2 NGFR YWHAH ITGB1 TNFRSF10B FOS RPS6KB1 MAPK14 RAPGEF3 IL6ST PPM1L PPP1CA FOXO1 PIK3CG HMGN1

Column: v1.xml-Table_4-Gene_symbol
Genes (8): IL6ST DAXX HMGN1 TGFBR2 MAPK14 DUSP5 TRAF6 ITGB1
